Paper: PMC1553469
Gene lists read by software from the paper's tables and supplementary files (Rummagene). Names were converted to human gene symbols, whatever the organism studied; row order is not kept.

Column: 1476-4598-5-22.nxml--Unnamed_6
Caption: to 30 genes. Interestingly, all of these were up-regulated. They are listed in Table **1**  Concordantly up-regulated genes upon treatment with CDDO-ImC1C2B3H5G1B6C5E1A3C3D3F3A2D5E7F5C6D6E6A4C4G7E5E8H10B11D9G11F9H11C12
Genes (18): C2 F5 MSH5 C6 F3 C3 F9 C5 PRB3 DIO3 C4A ACKR2 WHR1 CENPX H1-0 MAB21L3 HSPB8 ARHGEF15
